Paper: PMC9873190 (part 6 of 6)
Source: Rummagene, which extracts columns of genes from supplementary tables. Genes are given as human symbols even where the study used another organism, and not in the table's order.

Column: pbio.3001688.s018.xlsx-mNP_24_12RC-2000-2022_QIAGEN
Genes (1735): MARK3, MRPS14, ZNF277, INAFM2, LGR5, USP25, PIGZ, ZNF134, NOSIP, EIF3E, MINDY3, IQCE, ECM1, ARL6IP1, OSBPL2, SHROOM3, SLC6A6, UBXN11, AAAS, ABHD14A, UFL1, CTU1, UNC119, HIBADH, FABP6, SYNM, TRAIP, PDCD2L, SNX21, LYRM4, CHD1L, ARHGEF25, DNAJC8, SLC1A6, GAB2, FOXK2, RPP38, ALG2, SORL1, AKTIP, YIPF3, PSIP1, ANKRD11, NIFK, TALDO1, COG8, SNRNP27, LBHD1, FUNDC2, CERS6, MRPL43, STK33, CDC37, HGF, ATG14, MACROD1, CACFD1, SPARCL1, MCM2, PIP4K2C, TMEM11, IMPDH2, KYAT1, SNX2, MRNIP, WAC, PABIR3, NTMT1, ZSWIM4, PRKCQ, MAP2K2, SOX12, EIF4E2, LRRC47, DMTF1, CYSLTR2, FHL1, GSTP1, WTAP, PHF23, TGFBR3L, LEMD2, CDK4, CCDC90B, REEP3, SREK1IP1, N4BP3, NUDT4, STX18, TTLL12, ATG5, OLFM1, TRDN, CIAO2A, PARD6A, MLEC, ZNF862, DGCR8, TREX1, SUPT4H1, CTCF, LSM1, BEX3, ATP5PO, NFKBIA, ARFIP2, ANKRD39, DGCR2, GATA6, TIAM2, ADORA2A, NPY5R, NAT10, IFTAP, DYNC1I1, CCDC137, MCM3, C1orf35, UBL7, PDIA4, SLC11A2, UBE2R2, AIP, EEF1B2, DNAJB1, TRA2B, ZNF610, AP3D1, SCARA3, KLF10, SUDS3, CEP95, PTPRH, GID8, SERPINF1, COQ9, GPN3, TRIM26, PRICKLE4, CTSO, ING4, CDK5, FAM220A, IMP3, GDE1, PCDHGB6, LZTR1, PLEKHB2, BRAP, BLVRA, LMO3, PEX26, USPL1, PEMT, VCAM1, ILF2, TMEM231, ATP5PF, GALNT1, LNX1, ZDHHC4, CDR2, SSR2, ZCWPW2, GTF3C6, ACTL6B, TMX2, CPSF3, ATP2B2, H4C11, TNFSF9, AMZ2, EIF2AK3, STK3, FAU, TMEM141, CCT7, CDYL, ANXA1, KLHL21, ADD3, LRGUK, SOS2, DEXI, EML3, PDIA3, EIF3D, GAS7, ITFG2, ARID3B, PPP2R2B, ACVR2A, GADD45GIP1, PTPRR, PODXL2, DERL1, DECR1, TOPORS, LYRM2, ELOB, POGK, MYL12B, PIBF1, SALL3, ZNF440, BCAS4, MIDN, RND3, P4HTM, TMEM183A, CFAP70, HAUS1, GPRIN1, LGI4, CDH24, MAP10, DNAJC3, C1orf115, ZNF536, ST6GAL2, GPRIN2, SV2B, EIPR1, MTIF3, FN1, MPG, PPP1R37, MCRIP1, PAQR4, YJEFN3, EFL1, TTC9B, ISCU, COL15A1, SPRYD4, BTAF1, BEND5, LNP1, RETREG2, CLP1, SPSB1, CHMP3, COL6A3, SPARC, ZC3H15, H4C16, TIGAR, GALT, CC2D1A, SNRNP70, ANXA5, AQP1, SEC13, TUSC2, ZNF525, VSTM2B, KIDINS220, EIF2B1, PPP1R12B, MCPH1, PPIL3, EPHX4, TMCC1, AP2S1, UPF1, NIF3L1, RASL11B, L3HYPDH, COA3, CUTA, COX7A2L, FCGR2C, C9orf78, PHB1, GTF2H4, ATF7, SDHB, YAF2, WIF1, NMI, JOSD1, JAKMIP2, FBXW4, NOP2, RNF144A, EIF2S2, ADRA1A, JKAMP, SGF29, CHST10, MMADHC, VTI1B, ACO1, BMPR1A, FDFT1, PDZRN4, CAMKK1, DIRAS2, TUFT1, ABCF2, NOL9, OLA1, SNX5, B3GALT2, ZBTB35, CREB3, PCCA, TJP2, SF3A3, RPP25, SLC25A13, VAMP2, NET1, DERA, TMEM62, TIPIN, LRRC8A, NUP107, ELP4, RPL5, RPUSD4, PCDHGB1, MAG, NSF, PTPRQ, TRNP1, MAF1, DCTN4, SPINDOC, TCF25, NFS1, TMEM38B, LSM3, BSPRY, YDJC, SAP30BP, FRAT1, LRIG2, CFAP68, SENP6, FBXO40, IAH1, CRADD, TXLNA, PELI3, MTERF2, MED31, GOLPH3, PCDH20, DOHH, MRPL58, ABITRAM, TMEM132A, ASNSD1, KCTD17, ID1, CDKN2C, PIR, OPN3, SHLD1, CPLX2, SLC40A1, QTRT1, BTF3, CD83, MAP2K1, CZIB, DDX17, ISOC1, ANKLE2, TRIM35, RPS19BP1, NMT2, METTL9, PHF19, MAP3K10, CENPV, FOLR2, PRIMPOL, AFG2A, HTRA2, SDCCAG8, CISH, ZNF576, NMRAL1, EIF2S3, RIOK1, EXOSC2, GALE, TSPYL2, AKAP7, VAPA, DLD, TMEM178A, PPP1R35, INAFM1, CREB3L2, DESI1, GATAD2A, CPM, ALAS1, ZNF644, ZNF180, RNGTT, CHMP7, NYAP1, PGK1, CEP70, GSTK1, CCT3, TOPBP1, DMWD, CPNE8, GPRASP3, LRRC3B, SSNA1, RNF128, BBOF1, OTUD7A, ZNF174, MRPS10, GTF2B, BAG2, IP6K2, CYGB, IFNGR2, SMG8, ZNF589, ANAPC15, DHX9, SH2D2A, SNX33, EIF2A, SLC44A1, RBX1, OVGP1, ZKSCAN5, DPP6, MME, SPRY4, FERMT1, DHX16, HCN1, ZFAND6, IMP4, AMD1, DNAJC5, SBNO2, FBXO17, STOX1, EPS8, GTF2F1, SNRPC, REPS1, CUBN, FKBP9, WT1, B4GALT5, CSRP2, ALDH2, TMEM50B, NFE2L3, OSBPL1A, SART3, ASPRV1, RNF220, NUBPL, ZFYVE27, UBE2M, GABARAP, ATG4A, PDE6D, EIF3C, PCDHGB2, REXO4, TUB, BCAR3, CYB561, TBKBP1, HEXB, YJU2, ZNF106, PHF21B, SLC9A4, ARL2BP, SAMM50, CD93, PFDN4, DONSON, BCL11B, HAX1, ADAMTS4, PTPRE, STOML2, GPN1, ERGIC2, LACTB2, FLRT3, KLC1, AP2M1, COL1A2, ELP3, ZNF436, PRXL2B, BMP10, SURF6, PWP1, AKIRIN1, POLD2, AP4M1, PRDX5, RPS11, GRPEL1, FOXO4, C9, POFUT1, MMRN1, CENPE, NAP1L4, SERP1, MASTL, RPS8, PEX6, KIAA1191, GNB4, RARG, PPIF, ATP6V1E1, KCNH1, CCNL2, DNAJC7, DNASE1, PUF60, LRRC43, TIRAP, OMG, NOC2L, PRSS12, DNAJB2, THAP11, TANK, ATE1, GPATCH3, LSM2, UBAP1, C19orf53, RFC5, ADAM33, CDS2, ZNF583, SLC8A2, EFNB3, TUBA8, MRPS15, COLGALT1, PMPCB, PKIB, ZNF33A, PINK1, ZHX1, POP5, CTNNA2, SPOCK2, BSDC1, MSH6, UBA2, UBE2V1, TIGD3, EHBP1L1, FAM216A, MSL3, ZDHHC22, TMEM53, DYRK4, NOSTRIN, MAK16, ANKRD37, DBF4B, WRNIP1, MRPL17, RABL6, TPM1, PIP5K1A, F8, FCER1G, CAP1, VSNL1, UFD1, ALDH1A1, IL18BP, PLA2G5, RPUSD3, FAS, GTF2A2, LYSMD1, ABCD2, GADD45A, NUDC, GALK1, HINT2, FRAT2, PSMD6, DGUOK, PIK3CD, SLC27A5, RPS4X, SORBS3, NME9, NELL1, ZBTB22, ACKR3, KRABD1, RIMS4, GLIPR1L2, FH, SNRPG, PABPC5, NUCB2, SPTLC3, TFIP11, DENND3, GPR162, DNAJC12, ATP5F1A, TCAIM, MRPL37, TCERG1L, APRT, HENMT1, POLDIP2, POLR1C, SPIN4, ZMYND12, OMD, REXO2, SNAPIN, SRP54, C1orf216, GNG5, HSF2, KDM3B, SSH1, NAXD, GRK6, PCP4L1, TCP1, SMYD2, TBK1, YARS2, CFAP36, COL4A1, BAG1, PTGR1, PRPF4, CTNNAL1, TMEM35A, COCH, KLHL29, FRS2, GEN1, LHX6, UBE2I, CLDN7, MCU, RPS27L, FAM13B, TGFBI, MRS2, CCDC112, GNB1, RTN2, SEPHS1, CITED2, PPP1R15A, POLR2J, TMED3, YKT6, MRPL57, QPCT, THADA, ACSS1, GSR, EIF3G, CCDC68, PEA15, DIPK2A, PLEKHA2, MRPS35, ZNHIT1, MIMS2, PEX19, MIA, RAP2B, VPS16, PDCD10, ADSL, MARCHF3, MCTP2, MTFR1L, GDF7, BABAM1, CCDC167, SAE1, POP7, ADAM9, ZBTB14, DDR1, VPS72, USP49, UMAD1, HS6ST3, CDH12, UBE2L6, CC2D2A, PRPF39, RBBP7, FIZ1, ARPC1A, OLR1, FDPS, RAD51C, MAP6D1, VARS2, DAD1, NOP9, PCNA, PPP1R3F, P2RY1, ZNF713, GET1, SPRYD3, DDX59, ZNF263, TRIM37, LGI1, MRM2, PPIH, ITIH2, PGP, DFFA, TPM3, ZNF33B, DCTPP1, INPP5A, LYPLAL1, DDX23, SLC35F1, AFG3L2, PRKRA, C8orf82, CLCN5, CDK9, TAOK3, TMEM121B, ABHD6, LPAR5, SH3GL2, NXT1, PPIB, SCGB1A1, FAM219A, COL4A2, GATC, CELF1, GTF2H1, CHLSN, SOSTDC1, MTBP, SLC41A2, PNO1, SH2D3C, SLC35E4, FANCE, IL15, PGBD5, ZNF224, RIC8A, TRIM58, CCK, CIT, PTPRC, NSMCE4A, HIRA, SETD3, TPT1, CLTA, IFFO2, ARPC2, IGSF11, ORC3, PRMT6, KCNK12, PICK1, A2M, DLEU7, PSME1, MAP2K4, TNFRSF12A, EXOC4, ABCA10, KCNJ11, OPTN, TRIR, ZNF689, SPAG16, KNOP1, TSNARE1, IFITM10, BBC3, PXMP2, PSD3, SKP2, SNX3, DTD1, CLPTM1L, CROCC, RPS27A, MAPK4, MX1, GDF11, SETD6, GPBP1L1, FBXW11, HSP90AA1, RTRAF, AIFM1, FAM171A2, HEG1, STX8, SPTY2D1, TCIM, TEF, ALDOC, AKT1, EZH1, PTPN5, CASP10, TMEM74B, FAM229B, MALSU1, UBR7, SGMS1, EXOSC6, FHOD1, SIRAL1, TSR3, MRPL11, CD84, SCN2B, G0S2, PSMD8, CINP, SH3BP5L, CCDC59, ING5, PPP1R16B, PSMB4, AHCYL1, BECN1, ICA1, CDH22, COX16, NEDD9, RAB11FIP5, ATRAID, SRP14, SRA1, ORC6, KCNJ12, AMPD2, NOL7, MRPL41, MZT1, PTGFRN, PDE10A, PPA1, NT5DC3, MYC, LTA, STBD1, B3GNT4, TNFAIP1, KATNAL2, MTIF2, VIPAS39, DEAF1, MACROH2A2, TCTN2, RSRC1, ZNF774, ZCCHC10, DNAJB11, ODC1, SMG6, PLEKHJ1, TMED10, CFAP57, CEBPG, RPS26, NGRN, TLK2, NTRK2, PROP1, EI24, BFAR, IDI1, SENP8, KCNS2, CCDC28A, CLPP, TXNL4A, GOLGA5, RPL19, GNG10, TRPC4AP, NANS, KIAA0319, RAB2B, KIF5B, EIF3K, FBXL19, GLS2, MICU1, TRRAP, LRPAP1, FRMD3, SEC23A, CTDSP1, HSPBAP1, WNT7B, DENND10, CHCHD6, MAEL, FSAF1, FYRD1, ZNHIT2, MTMR14, FLYWCH2, SPTAN1, BBS9, STK24, TNPO2, NAB2, SMIM26, ATP5MJ, THBS1, HES4, DENND4C, GAP43, NOS1AP, UXT, FBXL2, GMEB2, GOLGA7B, KDM5A, UBE2E2, NME2, POLR2I, FBXL15, CREB1, RILP, UTP6, RUVBL1, INPP5E, CAPNS1, POLR2A, MRPS11, ZNF512B, DHX58, ZNF845, TRABD, BRCA2, NRF1, FAM20B, HACD3, PATJ, LYSMD4, PER2, FAAP20, GNAZ, ZNF844, EIF3M, PRXL2C, TINF2, CD58, ZBTB24, PNPLA4, DRC9, NECAP1, LYVE1, ZNF570, BNIP3, IFFO1, NOM1, ATP9B, RNF113A, PLGRKT, INPP1, NFATC2, EIF5A, LANCL2, UBB, RRP36, PVR, DUS1L, CTSF, CRBN, CCR1, SLBP, MIPEP, YWHAG, CCDC184, CSRNP2, ITSN1, TICAM1, TERF2IP, FAM53B, POLR3A, COL4A4, TSG101, RASGEF1B, TBC1D24, ABAT, MBLAC1, CCDC177, GPD1L, NFKBIL1, SLC16A1, RFPL2, JDP2, BIRC3, RAN, RSRC2, HSF1, GRAMD4, RSL1D1, SIRT2, SPIRE1, ZDHHC15, PATZ1, ARF5, BARD1, PLPP1, MRPS7, CACNB3, CNBP, PSMB8, NCOA5, MRPS31, NELFE, GUK1, MRPS24, ZNF416, ITGAV, ANKEF1, ANP32A, AHCY, IFT122, RAB39A, PRPF3, MPRIP, C19orf47, CD8A, STUB1, RMC1, METTL26, TSPAN31, ARAF, ATL1, CRELD2, SNX6, CLUH, IL2, CCDC25, EPB41L3, P2RY12, IFT22, ATF6, WDR47, FAIM, ELMOD1, SMC4, C15orf40, JMJD6, FCHSD1, MAGED2, CAMK1, WDR82, RNF8, DDN, ZFR, DCAF6, ZNF596, RNF41, PRKCZ, TOMM40L, SSRP1, PRPH2, POLR2C, TMEM230, SMIM5, BBS12, YLPM1, ACER3, TTC32, DCTD, PMP22, PA2G4, C18orf21, PLAAT1, U2AF1L4, RABL2B, MTCH1, ZNF74, TLE3, GDF2, SEZ6, ADRM1, CAB39L, CCDC127, KARS1, ZNF669, CSF1, ATP2B1, PIGP, AHR, RTF1, RALYL, RIMKLA, GSTM1, PTOV1, ST13, IDH3A, TAGLN3, SLC25A11, TBC1D31, ZCCHC7, CCND2, LGMN, EDEM2, RPRML, STN1, SERP2, PLD1, CDKN3, DPF1, FOXN3, FBXO5, FAM50A, TSLIG3C, PGAM5, CRYL1, DUSP2, ADCYAP1, SULT4A1, RPAP3, COPS7A, NINL, RARS2, RPE, SPRY3, MIIP, PDZD11, CARD16, HSPA8, DUSP11, HABP4, HDGF, ZNF233, EIF3I, ANKRD40, SIRT5, RSU1, NR4A3, GIN1, ETS1, USP22, HSPA9, KLF3, FAM184A, MESP1, ACADVL, APBA2, LCMT2, ZMYND11, MID1IP1, MACROH2A1, ZC3H7B, LMNB2, C2CD2L, DRG1, TECR, CFAP20, LRRC26, PPBP, C12orf76, STK32C, UBE2T, SLITRK2, ANAPC13, HS6ST1, CNIH4, CMPK2, B3GAT3, PNRC2, CACTIN, PRSS3, MEGF11, MYO15B, KAT6B, TIPRL, ELOF1, STAU2, UBE2E1, POLM, PHETA1, LRRN3, KIF16B, PTGS2, ZMYND19, TPRKB, STPG1, RNF181, WDR48, ZNF32, NPRL2, XRN2, TM2D2, ACAT1, NCR2, MKRN2, GPX7, PHPT1, PPP1R1A, DAZAP1, LAIR1, NDUFB10, PTDSS1, SHMT2, MRPS5, ANKH, UPP1, NCK2, VDAC1, MRPL33, PRMT7, ARMCX6, BCL10, BMERB1, STMN2, TASP1, CR1L, RND2, GFOD2, SLC9A6, RASGEF1A, FAM120AOS, PAXX, IFT70A, VPS25, OBI1, HIPK4, CMSS1, CSNK1A1, SPIN1, CCDC34, GET3, NONO, TRIM7, TTC1, RCCD1, NDUFS2, PIGL, ERGIC3, SAMD1, TMEM237, ARPC3, CDKN2A, NGB, NSA2, CAMK2B, TSC22D3, FAR2, PPP4R3A, EGR1, RIN1, GLT8D1, CHCHD2, ZNF880, CBX8, MEPCE, FAM161B, RITA1, TCFL5, RPS6KC1, SPA17, TMEM204, PTPA, PSME3IP1, ELAC1, PAQR7, CDH2, BOD1, IRF3, ENPP5, EEF2K, FAM219B, MAMDC4, PIP4K2A, UBQLN1, RAB29, PPP1R1B, ISLR2, CMKLR1, SPTLC1, CARD14, ZNF319, DRAM1, ZNF253, ZNF746, TPH2, XRCC6, ADGRG6, ZNF829, SMYD5, AIMP2, AMACR, YAE1, KDM5C, ACACB, LEPR, ZNF783, ANXA3, TMEM200C, SAG, ZFAND2A, WIPF1, WDR75, ATP6V1E2, ATG101, DIRAS1, TARS1, SLC39A8, UQCC1, NPAS1, TRIT1, TAMM41, BASP1, FKRP, CNOT10, CLIP2, ECSIT, LAPTM4B, ARL14EP, MTA2, FLCN, ABCB6, APOC3, CASQ1, ANAPC7, ELP5, CCNE1, HSPA12B, SAMD15, SNRPN, PGGHG, DRC1, SUCLG1, ASB13, ASPH, GLRA2, SENP3, SHFL, EDEM1, STK11, BCAP31, ARHGDIG, MCHR2, XBP1, NUDT10, TIGD6, PRKAR2B, CALCRL, PPID, RPL17, AAGAB, CYTH2, GID4, ANKRD9, IRF2BP1, SPACA6, FASTKD1, IGF2BP1, SLC30A6, SMIM20, YBX1, POLB, HACD2, CA5B, MT2A, RFC1, KAT7, PIGY, SPOP, EXOSC7, LCP2, NELL2, SPECC1L, SFMBT1, IK, DCTN3, RCE1, SNN, RIOX2, PEX1, NRBF2, NSMCE1, RPL6, CETN2, IFRD2, CDK5RAP3, SIN3A, CGREF1, HNRNPH3, CYSLTR1, BTBD10, CACYBP, ZBTB7A, HNRNPH2, RMND1, SRRD, COX19, CORO1A, CDH6, CCDC136, RALBP1, CCT2, SNPH, BAG5, FILIP1L, MTTP, EIF4A2, WDR83OS, CERS2, ZNF724, MYBBP1A, KANSL2, PRADC1, ANKMY2, TRIM68, FSD2, SPOUT1, TMEM205, CFDP1, NOP14, CSNK2B, DDX10, BCS1L, GTF3A, ERF, CDKL3, MELTF, COPS8, FIG4, GTF3C5, CUL3, PPP1R9B, FXR2, C1QTNF3, PCDHGC5, MPP1, IL3, P2RX6, PHB2, NLRP2, DIPK1C, TMEM232, IRAG2, RETREG3, TENT5A, BEND6, ZC3H10, MRPS18B, SDHAF1, YBEY, ZNF692, EIF2B2, CDKL4, RAB35, CBR3, PRTFDC1, ZNF512, OSCP1, FARSA, RNF25, DUSP4, SBDS, ETV3, PHF13, ABHD17C, ARL2, PYGO2, MRPL2, SHARPIN, UBE2S, PITHD1, UBE2D4, COL3A1, ERAP2, NUB1, P4HA2, MPV17L2, SLC25A4, SIMC1, DDOST, SLC4A1AP, NEMF, TGFBR2, APP, CCDC15, SERGEF, MAGEE2, WASHC3, SNRPD2, ENOX1, FNDC4, MAX, ATP10D, FEZ1, TMEM38A, COL27A1, EBP, ZNF43, FDX2, CIAPIN1, GPR132, C2CD2, DHX29, ST3GAL3, ENDOG, SRF, CDC5L, MRPL1, ERC1, MXD1, SDC2, UQCRC2, SLC52A2, RNF5, TMOD1, RNF185, TNRC6C, DUSP28, SEC24C, TCTN3, ARMCX2, COG6, FAM241A, NUDT14, FUNDC1, MPPE1, POLR2H, PIH1D1, FLACC1, MCRIP2, ZNF768, DPP7, UBA52, TMEM184C, MGLL, EPOR, COA1, PPM1G, PPIE, SHISA4, RRAGA, ENPEP, PELO, TRMO, ACOT9, RPL37, TNFSF10, PTCHD1, FGFR2, SLC18A2, LTV1, C4orf46, PRMT2, NEURL2, EMX1, PHKG2, EMC3, PIAS4, FBN1, INTU, COMMD6, ZNF681, MBP, PAIP1, DGKI, FAM89B, ARF3, SFRP1, MAPK3, PPA2, CLTB, GFUS, TRAPPC2, CST5, SPMIP6, LSG1, YEATS4, ICMT, ARHGAP12, DTX3, TENT4A, RHEB, VCF2, GRAMD1C, KIF7, PSD4, WNT2B, PGRMC1, HIVEP3, METTL5, SUV39H1, TPD52L1, RNF187, TLCD3A, FADS6, MRPL36, PES1, INF2, DPYS, FGGY, SYNPR, CFTR, PITPNA, POLR2K, ZNF747, CCDC148, CHRNA7, H1-1, LHFPL1, XRCC4, ANKRD54, HEATR5A, LONP1, MRPS33, SRSF4, BAMBI, VRK2, TRMT1, MED8, MTMR7, FAM149A, ATPAF1, FBXO34, PRKAG1, CWC27, DNAJC11, NTAQ1, AK5, FRG1, ZNF266, DLK2, DUSP26, DGAT1, OAZ1, AKAP1, RPP21, USF2, GPX4, TRADD, MC4R, IGBP1, EN1, SMARCA2, MRPL39, TMCO1, ZZZ3, KHK, MSANTD3, GNPAT, ZNF215, THUMPD3, HSPA2, NPEPL1, TRMT61B, C18orf54, CEBPB, KCMF1, PMS2, PRDX4, FAM13A, RND1, P4HB, MACO1, CENPI, ANKRD55, SLC2A4RG, RAB11FIP1, ZNF524, ANXA11, RNF167, PLK3, SMPDL3A, UBL4A, FIS1, DNAAF9, EFHC2, LIPT1, MPHOSPH10, SLC35E2B, ZNF580, SGPP1, ATP5MC2, KMT5C, CHMP4A, UBQLN4, NAF1, NUP54, RIMS3, FKBP14, ZNF579, SLC2A11, UBE2J2, CNRIP1, MFAP1, RAB11FIP3, TREM2, PIGC, ZNF627, KAT14, MOSPD2

Column: pbio.3001688.s018.xlsx-mNP_24_12RC-Unnamed_1
Genes (1604): CSNK2B, GAP43, ZNF33A, KAT14, UBL4A, ASPRV1, TRMO, PKIB, ACER3, C4orf46, CFAP20, PRKRA, FAM161B, PSME3IP1, STK32C, CPNE8, IMP3, NDUFB10, LEPR, VSTM2B, CFAP70, TASP1, CYB561, EIF3M, LRRN3, EMX1, GIN1, ATP5MC2, ABCA10, TGFBR3L, SNN, SYNPR, PODXL2, CMKLR1, PRMT6, HACD3, DDOST, EGR1, NOP2, MRPL43, FEZ1, MTMR14, SMARCA2, ZDHHC4, KCNJ11, TMEM205, MARK3, SLC52A2, TUSC2, RASGEF1A, ILF2, SPARC, KANSL2, CPM, BAG1, DPP7, RNF187, LAPTM4B, LYSMD1, ITIH2, PTGR1, MCM3, MACROH2A1, POP7, SMIM26, SEC24C, DUSP28, EIF3I, TNPO2, CAPNS1, ASNSD1, WDR47, RILP, PIAS4, GNPAT, NSF, PDZD11, NFATC2, PDCD10, BBOF1, TRMT61B, ZNF224, P2RY12, RIMS3, KRABD1, HAUS1, FDFT1, GAS7, EZH1, BBS9, FLYWCH2, INPP1, ANKRD55, FOXO4, HNRNPH2, H1-1, TRIM7, SF3A3, IFRD2, ZNHIT2, MIIP, PYGO2, CFDP1, RPS27L, ZNF774, PTPA, STK3, BRAP, ZBTB35, MT2A, NOP14, LYRM4, RPL17, PLPP1, EDEM2, INPP5E, GALT, OSBPL2, NPEPL1, UBA52, IFNGR2, NMT2, PIP4K2A, PCDHGB6, PSD3, FGGY, TNRC6C, HEG1, ANAPC7, ZNF319, RPUSD3, AIFM1, FIZ1, EIF3G, AFG3L2, STN1, GLIPR1L2, SPTY2D1, FXR2, TSNARE1, CCR1, MRPS14, GTF3C6, PCCA, ZNF524, DHX9, RNF25, OMG, ZCCHC7, FOLR2, MPV17L2, RAB2B, SEC13, TMEM74B, CBX8, ATP5F1A, CINP, NRBF2, PTCHD1, BOD1, EIF3D, FADS6, PTPRQ, SUDS3, KLC1, NPRL2, ADGRG6, IP6K2, P4HTM, ZNF576, CAB39L, DENND4C, ARMCX6, PAQR4, ATP5PF, PTPN5, CREB3L2, MOSPD2, INPP5A, AMACR, ALDH1A1, IFT22, KNOP1, ZNF580, TRADD, FAM171A2, PMPCB, SNRPG, NXT1, RPS19BP1, B4GALT5, APRT, NAT10, MSL3, P2RY1, RCE1, RAB11FIP5, MRPS31, MPG, SOS2, CFAP68, PAQR7, UBE2E1, VAPA, MIDN, DDX10, TIGD3, KIF5B, TMCC1, SOSTDC1, YDJC, SHARPIN, SERP2, ANKRD11, OVGP1, FAM241A, ZNF416, PPA1, GID8, ERF, PEA15, MCPH1, SENP8, WDR48, WDR82, PGAM5, CFAP57, STMN2, ZNF266, RPP21, CHCHD2, THADA, TMCO1, CREB1, DNASE1, CORO1A, UBXN11, ST3GAL3, FIG4, CHCHD6, FLRT3, PA2G4, RFPL2, EIF5A, C9orf78, MACROD1, SLC16A1, SNAPIN, C19orf47, VDAC1, FSD2, SLC39A8, UBB, TFIP11, INAFM1, SULT4A1, RAB39A, PFDN4, FBXO40, RPS6KC1, LYRM2, SPMIP6, POLR2A, CIAPIN1, POLR3A, KDM3B, ARPC1A, DERA, UQCC1, PIGC, SPTLC3, MRPL41, CNOT10, ISOC1, GLS2, DNAJC5, CRELD2, CHLSN, MASTL, CCDC184, GEN1, LCMT2, ZNF844, PRIMPOL, GRK6, GTF2H1, OMD, COPS7A, PELI3, ARPC2, ZNF669, METTL9, HNRNPH3, CCDC112, PLEKHB2, MAP2K1, VIPAS39, GRAMD1C, PPP1R37, CHMP7, AIP, MYO15B, MTERF2, DDX17, ETS1, SGF29, MZT1, TOPORS, EMC3, MFAP1, PARD6A, NUDC, CENPI, TRIM35, RNF113A, RIMKLA, MKRN2, RIC8A, MTTP, RALBP1, CUBN, EIF3E, PRSS3, PPP1R9B, FLACC1, ANKRD54, PCNA, MAK16, ATE1, ACACB, ARL2, PVR, FBXL15, PPM1G, SNRNP27, PRPF4, NELL1, ABHD17C, CDH22, DESI1, PHF23, FAM20B, PCDHGC5, SPTAN1, SORBS3, EXOC4, TRIM37, UBE2L6, XRCC6, CAMK1, RNGTT, TAOK3, MRPS33, NECAP1, ZNF644, MMRN1, G0S2, CHMP4A, GNG10, HIPK4, MRPL39, PEX1, STAU2, MEGF11, TRIT1, NOP9, ACTL6B, FKBP14, CCDC127, DEAF1, ING5, CACFD1, PRTFDC1, CEP95, TPD52L1, RPL19, SRF, ARID3B, YJEFN3, DNAAF9, CLP1, SLC1A6, ZMYND19, ZNF829, LGI4, DIPK2A, ATP5PO, SALL3, ALDH2, CCNL2, SDC2, AK5, TAGLN3, WDR83OS, SNPH, CCDC167, UBE2J2, SNX2, SRP54, TCFL5, SHMT2, EXOSC2, RRAGA, PRKCZ, NRF1, FAM229B, ELP3, RBBP7, ZDHHC22, MAMDC4, CDH12, SLC41A2, GPRASP3, SPIN1, UBE2D4, EIF3K, KCNS2, POFUT1, ZNF33B, HCN1, SPACA6, CDS2, TINF2, C2CD2, ARL14EP, PRKAG1, ADAMTS4, ZNF596, COX7A2L, YARS2, FBXW11, LSM3, YKT6, IFFO2, TM2D2, ZCWPW2, RPAP3, LNP1, TMEM183A, ABCF2, ARAF, AP3D1, PRICKLE4, SMIM5, SIRAL1, GAB2, SPRYD3, RPRML, CDYL, GTF2A2, ZBTB24, RPS27A, CETN2, ZNF215, THUMPD3, CBR3, GPX4, CCDC177, DFFA, HSPA8, SURF6, RMND1, CDH24, GTF2B, TIAM2, ATP6V1E2, PIR, TMEM62, TRIM26, FAM219A, L3HYPDH, TAMM41, PPP1R3F, MYL12B, DMWD, PIBF1, PLGRKT, NGRN, TMED10, FUNDC2, BMERB1, EBP, FBXO5, FAM216A, CCT3, MAF1, PPP1R1B, PEX26, DYRK4, GLT8D1, REXO2, TMEM184C, DHX16, MED31, MTA2, BABAM1, SFRP1, WASHC3, ANP32A, XRN2, SLC2A11, DUSP26, LRRC43, MLEC, RAB11FIP3, VARS2, NTRK2, BAMBI, ORC6, BSPRY, ANKMY2, TPH2, ATP5MJ, TNFSF10, CEBPB, PINK1, TMEM53, PRXL2B, CUTA, AKAP7, TIGD6, PLAAT1, DNAJB1, LRGUK, ARHGEF25, SSR2, TXNL4A, IRAG2, KIDINS220, TSPAN31, GOLGA5, TCF25, MYBBP1A, STX18, MCRIP1, MSH6, CAMKK1, TMEM231, BIRC3, ZNF746, NUDT4, A2M, VCF2, ENPP5, UBE2T, ZKSCAN5, RSU1, EIF2S3, ARPC3, MRPL17, USF2, ASB13, ANKRD39, LGR5, BCAS4, ELOF1, C18orf54, RND2, ITFG2, AAAS, GTF2H4, ZNF880, NFS1, CD8A, SSNA1, CYSLTR1, CDH6, VPS72, ARF5, PHF13, KIF7, INAFM2, OPN3, JDP2, KCMF1, NAP1L4, ZNF180, GPATCH3, B3GAT3, LMO3, NFKBIL1, SMIM20, MAP2K4, CD93, SDHAF1, ZNF43, DRG1, PEMT, EML3, TMEM50B, WIF1, SUV39H1, CHMP3, ZMYND12, COCH, FRAT1, DCTN4, FDPS, FRMD3, PTGS2, AMZ2, DTD1, PELO, ALAS1, MACROH2A2, TERF2IP, EXOSC7, MRPL37, FAM13A, RHEB, TSLIG3C, ZNF579, CALCRL, PHB1, CRYL1, KCTD17, TRA2B, FAM220A, KIAA1191, ZBTB22, SAP30BP, TRNP1, PRPF39, FRAT2, IMPDH2, LONP1, UBQLN1, COQ9, PSIP1, UBAP1, PDIA4, UFD1, KARS1, CCT7, BTAF1, MTMR7, RRP36, SNX5, UQCRC2, SETD3, SPRYD4, RPS26, CMPK2, AP4M1, CSRNP2, PIH1D1, ZNF747, RASGEF1B, MIMS2, SLC27A5, MAEL, ZNF277, POLR2H, RPS8, ZZZ3, EPHX4, YIPF3, SLITRK2, KCNH1, FAM120AOS, ADD3, RITA1, CCDC137, LRPAP1, NUBPL, CD58, ATL1, TPM1, EFHC2, PTPRE, BCAP31, COA3, YEATS4, PMS2, CDKL4, ODC1, SNX3, ATG4A, FAM13B, ZNF253, TCERG1L, SMC4, CCNE1, CDC37, CLPTM1L, GPN3, POLR2C, ENDOG, UPF1, FAR2, DAZAP1, GTF3A, PES1, NSA2, COL3A1, RIN1, ABCD2, NELL2, MINDY3, GNG5, MRM2, PNRC2, GFOD2, BMPR1A, PPP1R35, TSG101, ANXA11, ANKEF1, SHROOM3, TGFBI, UBR7, WDR75, PTPRC, ANXA3, ARHGDIG, AKT1, PPIE, ZNF783, RASL11B, PHB2, UBL7, TENT4A, SNRPC, FOXK2, USPL1, OAZ1, C18orf21, HACD2, ISLR2, BASP1, UPP1, LSM1, SERP1, FBXO34, F8, NOL7, POGK, MAPK3, MAP10, LYVE1, NUDT10, ZFAND2A, TMEM121B, RFC1, PDIA3, C19orf53, PRPF3, B3GALT2, DONSON, GPRIN1, COL15A1, ERAP2, MME, MRPL57, PITHD1, WTAP, RNF167, SMPDL3A, DNAJC3, SETD6, ORC3, ITSN1, PIGZ, RETREG2, DNAJB11, YJU2, GATAD2A, DLD, ANAPC15, ACAT1, DIPK1C, CNIH4, UBE2M, RMC1, OSBPL1A, SPA17, KATNAL2, TREX1, SLC18A2, GOLPH3, CDH2, POLR2K, CHST10, ABITRAM, MAX, THAP11, CA5B, NPY5R, HSPA12B, DGUOK, FLCN, YLPM1, DNAJB2, IRF2BP1, TMOD1, RBX1, TLK2, EXOSC6, OPTN, BSDC1, TMED3, PIP5K1A, DOHH, ZNF589, ATP10D, RSRC2, DDX23, CSRP2, SRRD, CC2D2A, PHF21B, DHX58, OBI1, POP5, PTGFRN, TCTN3, RPL6, CPLX2, TPT1, COLGALT1, UTP6, TMEM232, NOSTRIN, BEND6, RPL37, ZNF512B, CERS2, PGBD5, TMEM204, KYAT1, TRABD, DUSP11, GADD45GIP1, VPS16, C1orf35, MRNIP, FBXO17, PGP, ZBTB7A, TMEM230, PLK3, MAGEE2, PTPRR, GET1, SLC4A1AP, TUBA8, ZNF724, RNF8, SEC23A, C1orf216, RNF41, NAB2, CHRNA7, SGMS1, LMNB2, GPBP1L1, ATRAID, IFTAP, LYSMD4, POLDIP2, QPCT, AFG2A, TMEM35A, EFNB3, ENPEP, PER2, ELAC1, FNDC4, TOPBP1, ZNF512, CTCF, DUS1L, NPAS1, DNAJC11, PSME1, TCAIM, ZNF233, SPAG16, MIPEP, KMT5C, SNX21, ZSWIM4, GATC, DRAM1, NSMCE1, RETREG3, TRMT1, PIP4K2C, VTI1B, GDF11, PRDX4, MTCH1, DGKI, CTNNA2, ZNF525, STUB1, COL6A3, IFFO1, WNT7B, CCDC90B, NOS1AP, SENP3, ID1, BCS1L, NR4A3, COL27A1, CDK5RAP3, BLVRA, PCDHGB2, CIAO2A, SEZ6, IAH1, REEP3, U2AF1L4, TUB, ICA1, SLC11A2, MRPL33, SLC25A11, MBLAC1, LANCL2, PHETA1, PATZ1, AKTIP, MRPS11, UNC119, PCP4L1, DDN, CCDC28A, TIGAR, LGMN, ING4, CACYBP, ACO1, RFC5, IK, PDCD2L, PRADC1, RABL6, XRCC4, GALK1, LEMD2, AIMP2, GMEB2, DYNC1I1, TGFBR2, TJP2, STOX1, SUPT4H1, ICMT, COL4A1, YWHAG, ACOT9, C1QTNF3, MEPCE, RARS2, GABARAP, NOM1, HEATR5A, HS6ST1, FASTKD1, SMG8, PNPLA4, OMA1, MX1, TSPYL2, PSMD6, DECR1, MICU1, POLR2I, COL1A2, ADRA1A, MESP1, CCDC59, KLF10, CCDC15, PHKG2, RAD51C, EIF3C, GPR162, CENPV, LRIG2, LNX1, RAB11FIP1, PPP1R15A, NOSIP, POLR2J, RALYL, DCTD, RPUSD4, NCK2, C12orf76, DGCR8, HABP4, GDE1, UMAD1, NIF3L1, CLTA, SAMM50, NDUFS2, UBE2V1, DNAJC7, JMJD6, PRKCQ, PABPC5, RSL1D1, GNAZ, RNF5, ZFYVE27, STK11, CGREF1, MC4R, SDCCAG8, DBF4B, MID1IP1, COL4A2, AMPD2, SPTLC1, CZIB, CACTIN, DNAJC8, MCHR2, PIGL, CITED2, YES1, TTLL12, ARF3, SMYD2, CELF1, NGB, HTRA2, RNF181, RIMS4, AMD1, ZC3H15, MSANTD3, CDKL3, TMEM132A, NFE2L3, ACKR3, PPIH, MPHOSPH10, MTIF3, LRRC3B, LTV1, IFT70A, LGI1, ANKRD37, ADAM9, ECSIT, ZNF681, PPIB, TMEM11, SLC2A4RG, B3GNT4, AHCY, AKAP1, FRG1, RTF1, SIMC1, ALDOC, SPARCL1, GDF7, SH3BP5L, ABHD6, CCDC25, TMEM200C, DENND3, PPIL3, MRPS7, BCAR3, CD83, PRPH2, FAU, TXLNA, CCDC136, NUB1, NTMT1, NOL9, RABL2B, ATP2B1, LYPLAL1, TTC9B, TCP1, ERGIC2, AHR, NELFE, UBE2I, PCDH20, SIN3A, DNAJC12, GADD45A, ZNF768, SPINDOC, SEPHS1, CREB3, MRPS18B, NT5DC3, PEX6, ZNF134, STBD1, GSTP1, MTIF2, TIPIN, C1orf115, P4HA2, ZNF713, CYTH2, ARL2BP, DDR1, CSNK1A1, CDR2, LSM2, CHD1L, SV2B, HDGF, PPP1R16B, LSG1, CDK9, SMG6, ZBTB14, ZNF436, TBC1D31, MMADHC, TEF, OLA1, DCAF6, BFAR, SLC6A6, HINT2, TRIM68, TIPRL, ZNF689, VPS25, RAB35, GNB4, CLTB, UXT, COG6, ANXA5, SLC8A2, STK24, MRPS24, CMSS1, SERPINF1, GUK1, RPL5, EEF1B2, TOMM40L, DERL1, PCDHGB1, CCDC68, ABCB6, RCCD1, SREK1IP1, PRMT7, TTC32, RAP2B, TTC1, COX16, AQP1, EEF2K, TCTN2, MPPE1, GSTM1, PDZRN4, PMP22, SCN2B, TPM3, HS6ST3, DDX59, REXO4, RND1, EPB41L3, HES4, POLD2, MRPS15, ATG14, TMEM141, STX8, LZTR1, SNRPD2, TENT5A, GTF2F1, UBA2, IRF3, FAM50A, ZNHIT1, SPSB1, LBHD1, ELOB, SARS1, CRBN, TRIM58, IL18BP, PIGP, GTF3C5, OSCP1, FBXL19, ABHD14A, PHF19, GID4, SPOUT1, ANKRD40, FAIM, RNF185, DCTN3, DCTPP1, CROCC, EHBP1L1, CTSF, SAMD1, ZC3H7B, BCL10, PICK1, NINL, FH, DPYS, SHLD1, MAP2K2, AKIRIN1, ELMOD1, FUNDC1, N4BP3, WNT2B, NTAQ1, CEP70, DENND10, NUDT14, TSR3, TMEM178A, BTF3, METTL26, TMEM38A, CNBP, C15orf40, RNF144A, BAG2, GET3, EI24, MRS2, SIRT2, MAGED2, USP25, MCTP2, PABIR3, FSAF1, AAGAB, SLC30A6, RPS11, BARD1, RSRC1, ADAM33, NUP54, SMYD5, EIF2B2, JKAMP, ANKRD9, TLE3, IDH3A, CENPE, CEBPG, SBDS, FAM53B, NANS, PPP2R2B, JAKMIP2, RIOK1, CLIP2, UBQLN4, MPP1, JOSD1, BECN1, PPP1R1A, DIRAS2, NCOA5, DEXI, HIRA, DAD1, SNRNP70, NUCB2, ZNF627, FABP6, METTL5, NET1, SCARA3, ZNF440, ZNF263, TECR, ZNF692, SNRPN, USP49, SFMBT1, DRC1, FKBP9, CTSO, PRDX5, TNFAIP1, KIAA0319, RAB29, C8orf82, SH3GL2, FHL1, SOX12, NME9, ATP9B, UBE2R2, REPS1, IGSF11, DRC9, HSPA2, ITGAV, C2CD2L, SLC9A4, BAG5, DPF1, CDK5, FIS1, ATF7, CAMK2B, EIF4A2, CPSF3, INTU, FAM184A, SRSF4, RPE, ARFIP2, ANKH, NEDD9, BTBD10, PSMB8, HAX1, TRIR, ZNF32, ZCCHC10, DMTF1, PAXX, COPS8, ASPH, ZNF570, IFT122, ARHGAP12, FHOD1, FILIP1L, EIF2S2, OLFM1, FAAP20, ZNF74, ELP5, EDEM1, HSF2, CCT2, WRNIP1, TUFT1, KAT6B, CCDC148, WAC, PPP1R12B, ENOX1, PXMP2, ISCU, ATPAF1, NUP107, COMMD6, KLHL21, SDHB, ZDHHC15, MRPL11, GOLGA7B, MTFR1L, EIF4E2, SRP14, DUSP2, SNX33, SHISA4, DHX29, MRPL1, IFITM10, NAXD, PDE10A, EIF2B1, MED8, PPA2, ZNF174, SSRP1, MTBP, AP2M1, NONO, TLCD3A, APP, DLK2, SLC25A13, OLR1, KIF16B, ST6GAL2, OTUD7A, ATG101, CASQ1, HENMT1, DTX3, NAF1, LHFPL1, KDM5C, EIPR1, CTU1, MALSU1, MRPL36, SIRT5, RAN, NOC2L, FARSA, STPG1, PRMT2, GALE, RUVBL1, ZNF610, EIF2A, H4C11, PSD4, CTNNAL1, ANAPC13, SLC35E4, HSPBAP1, SPOP, MAP6D1, CACNB3, CDC5L, HIBADH, ACADVL, SLC35F1, TSC22D3, PGK1, CWC27, TARS1, SLBP, MRPS5, STK33, PSMB4, SNX6, SHFL, VCAM1, TIRAP, MAG, FKRP, MGLL, ZNF536, IDI1, ZNF862, PAIP1, FYRD1, ZNF845, GALNT1, P2RX6, KLHL29, PGGHG, FDX2, ZFR, SERGEF, NEMF, SPRY4, LRRC8A, DGCR2, LACTB2, ZHX1, ARMCX2, MCRIP2, NIFK, FANCE, APBA2, CCK, CCDC34, POLB, NME2, STOML2, WIPF1, TBK1, ARL6IP1, FBXW4, BBC3, LIPT1, FCHSD1, PNO1, QTRT1, RPP25, CIT, MAPK4, MACO1, GNB1, PDE6D, MPRIP, YAE1, SAE1, ELP4, ERGIC3, COX19, SENP6, ZFAND6, FBXL2, IMP4, POLM, PRXL2C, TPRKB, PEX19, ALG2, FRS2, ETV3, PTOV1, TBKBP1, MRPL58, USP22, RTN2, SAMD15, KHK, RPS4X, YBEY, RTRAF, PWP1, FN1, PTDSS1, NFKBIA, ZNF583, NMRAL1, COG8, GPRIN2, CRADD, TRAPPC2, ABAT, NEURL2, TMEM38B, GPX7, SPRY3, PRSS12, COA1, MRPL2, CNRIP1, PIK3CD, FAM89B, BCL11B, TBC1D24, PLEKHA2, TANK, SRA1, ACSS1, ANKLE2, BEND5, PSMD8, FAM149A, HEXB, RNF220, GRPEL1, CAP1, FAM219B, GSR, TALDO1, GPN1, SPIRE1, NSMCE4A, GLRA2, ADSL, TMX2, PPID, SPOCK2, EFL1, KCNK12, BBS12, SLC44A1, NYAP1, LRRC47, AP2S1, SART3, GPD1L, MAP3K10, POLR1C, PLEKHJ1, CYGB, ATP6V1E1, MELTF, SPECC1L, MRPS10, SBNO2, LCP2, UBE2S, MRPS35, DUSP4, IGBP1, DPP6, TMEM237, CFAP36, ST13, SPIN4, HSPA9, VAMP2, CDKN3, GFUS, SUCLG1, IQCE, PATJ, RIOX2, ADRM1, KCNJ12, PHPT1, EPS8, LHX6, MCM2
